Source: Rummagene, which extracts columns of genes from supplementary tables. Genes are given as human symbols even where the study used another organism, and not in the table's order.

Genes (81): ACO1, ADNP, AKT1, ALK, ANK3, APC, ARID1A, ASXL1, ATM, ATP5F1B, AXIN2, BCLAF1, CARD11, CD1D, CHD8, CIMIP2A, CNBD1, CNKSR1, COL5A1, COL5A3, CREBBP, CUL4B, DIAPH1, DNER, DNMT3A, EGFR, EP300, EPHA2, ERBB3, EZH1, EZR, FAT1, FGFR2, FGFR3, FOXA1, FOXQ1, FRMD7, GATA3, GUSB, HLA-A, INPPL1, IRF6, KDM5C, KEL, KIT, KMT2C, MAP2K1, MAP3K1, MED23, MET, MGA, MPO, MTOR, MUC17, MXRA5, MYCN, MYOCD, NF1, NOTCH1, NSD1, NUP210L, OR4A16, OTUD7A, PDCD2L, PPM1D, PPP2R1A, PTEN, RUNX1, SACS, SETD2, SIRT4, SMARCA4, SPEN, STX2, TCP11L2, TNFRSF14, TSC1, TTLL9, WASF3, XIRP2, ZFHX3
Column: pone.0138210.s014.xlsx-Table_S5-SYMBOL
Caption: known drivers of cancer [20]. We imported the list of variants into polyphen2 [28] (**S5 Table**)  Polyphen2 results of enriched novel nonsynonymous variants.Variants that were present in individual cell lines of interest or present in all cell lines of a cytotoxicity group were submitted to Polyphen2 to ascertain potential functional significance.(XLSX)  Click here for additional data file

Genes (180): AADAT, ADK, AHCTF1, AIP, ANKEF1, ARID4B, ASPM, ATXN7L3B, AXL, BBS1, BIRC2, C1orf35, CARD10, CCDC9B, CCN1, CD96, CDH2, CERS2, CKS1B, CRIM1, CTXN1, CWC27, CYB561, DDR1, DDX47, DDX56, DHPS, DIMT1, DIS3, DOCK5, DPCD, DPYD, DUSP12, E2F4, EBPL, EEF1G, EFEMP1, EFNA1, EIF3H, ELMOD1, ELOB, ENDOG, ENKD1, ERAL1, ERCC8, FAAP20, FAM89B, FAU, FBXL6, FEZ1, FJX1, FOSL1, FOXD1, FSAF1, FZD2, GFOD2, GPATCH4, GPR137, GPR176, H2AX, HAX1, HGS, HMBS, HNRNPU, HOXC11, HPCAL1, HS3ST3A1, HYLS1, IFT43, IFT46, IGFBP6, IRAK2, ITGB3BP, JTB, KCNG1, KLHDC2, KLHDC3, KNSTRN, LANCL2, LRATD2, MCL1, METTL17, METTL26, MEX3B, MIS12, MRPS27, MSL3, NABP2, NAE1, NAIF1, NCAPD2, NFIX, NFKBIA, NLGN2, NOA1, NOB1, NOL3, NOTCH1, NREP, NRP1, NUCKS1, ODF2, OTUD4, PATZ1, PGS1, PHF14, PHF19, PHLDB1, PMAIP1, PMEPA1, POLR1H, POLR2C, POLR2G, PPP1R14B, PRKAB1, PRKAR1B, PRKCSH, PSMC5, PTPN14, PTPRF, RAD54B, RGMB, ROBO3, RPAIN, RPL13, RPL41, RPL6, RPL7, RPS25, RPS27, RPS3, RPS5, S100A6, SARM1, SDC1, SEMA3A, SERTAD4, SF3B2, SH3BP5L, SLC6A9, SLIT2, SNCAIP, SRP72, SRSF6, SSRP1, SUPT16H, TAGLN2, TCEA2, TENT5B, THAP11, THOC6, TLE4, TMEM109, TMEM217, TMEM231, TMEM258, TNFRSF12A, TNFRSF1A, TRIM58, TRPS1, TSEN15, TSR1, UBASH3B, UBE2D3, UBN1, UBQLN4, UBXN1, UTP23, VPS51, WDR74, WDR90, WFDC3, WHR1, ZNF22, ZNF232, ZNF32, ZNF385A, ZNF395, ZNF669, ZSCAN32
Column: pone.0138210.s011.xlsx-Table_S2-Unnamed_1
Caption: be strongly correlated with MITF expression level in our lines (correlation coefficient = -0.9; **S2 Table**)  First principal component correlation probe list.List of probes from gene expression microarray that demonstrated a correlation coefficient greater than 0.8 or less than -0.8 with the loadings of the first principal component.(XLSX)  Click here for additional data file

Genes (220): ACP5, AFF1, AFF3, AMDHD2, ANKRD6, AP1S2, APOE, APOLD1, ARHGAP31, ARRB1, ASCC3, ATP2A2, ATP6V0E1, ATP6V1E1, ATP6V1G1, BCAS3, BCL2L13, BEST1, BHLHE41, BIRC7, BLVRB, BMPR2, BNC2, C11orf96, C1orf115, C21orf91, C2orf69, CABLES1, CAPN3, CARMIL1, CD63, CDK2, CDK5R1, CEACAM1, CELF2, CHCHD10, CLCN7, CLYBL, CPEB3, CRYM, CSF3, CUL3, DAPK1, DCT, DDT, DHDH, DIP2B, DIP2C, DMXL2, DSTYK, DYNC1I1, ENOSF1, ERMP1, ESRP1, ETV5, FAM161A, FAM174B, FAM81A, FBXW7, FOXN2, FYN, GAPDHS, GCNT3, GDF15, GDPD5, GHR, GJB1, GK, GPM6B, GPR137B, GPR143, GPR18, GPRIN1, GRAMD4, GREB1, GRK3, GYG2, HPS4, HRK, IDH1, IGF2R, IGFBP1, IGSF11, IRF4, ITPKB, IVNS1ABP, IWS1, KCNN2, LAMA1, LGALS3, LPIN1, LRATD1, LRGUK, LZTS1, MAPK1, MBP, MERTK, MGST3, MICAL1, MITF, MLANA, MSRB2, MTCL3, MTMR3, MYO10, MYO1D, MYO5A, NAV2, NECAB3, NFASC, NRXN1, NSG1, NUDT14, NUP50, OSBPL9, OSTM1, PACSIN2, PDE3B, PDK3, PDXDC1, PGAP6, PIK3R1, PIP4K2A, PLA1A, PLBD2, PLEKHH1, PLEKHO2, PMEL, PPFIBP2, PPP2R5A, PRKCD, PRMT2IP, PROM1, PROS1, PRTG, PYCARD, QDPR, QPCT, RAB27A, RAB7A, RALB, RANBP2, RASEF, RASSF6, RGS12, RHOQ, RLBP1, RNF144A, RNF185, ROPN1, ROPN1B, RORA, RRAGD, RTN4, SAT1, SCAMP5, SDCBP, SEMA6A, SETDB2, SHC4, SHTN1, SIRPA, SLC11A2, SLC22A15, SLC24A5, SLC27A3, SLC31A1, SLC37A1, SLC45A2, SLC47A2, SMPD2, SNX30, SOAT1, SOX13, SOX6, SPIRE1, SPON2, SPRING1, SS18L1, ST3GAL6, STARD5, STK32A, STUM, STX7, TANGO2, TBC1D16, TBC1D7, TDRD7, TESK2, TGFBR3, TIMP2, TLE6, TLNRD1, TMC6, TMEM201, TMEM255A, TMEM51, TMSB4X, TMTC1, TNFRSF14, TOLLIP, TRIM63, TSPAN10, TTYH3, TULP4, TYR, UBL3, USP48, VAT1, VPS26C, WDFY1, YEATS2, ZBTB8A, ZC3H7B, ZFYVE16, ZNF106, ZNF280A, ZNF280B, ZNF350, ZNF503
Column: pone.0138210.s011.xlsx-Table_S2-Unnamed_4

Genes (793): ABCA9, ABCC11, ABCG4, ABHD12B, ABI1, ACOT11, ACSF3, ACTG1, ACTRT2, ADAM2, ADAMTS8, ADGRB3, AFF4, AGBL2, AGL, AICDA, AJM1, AKAP13, ALG2, ALG8, ALKBH3, ALOX15, ALOX5, AMY1A, ANAPC1, ANAPC11, ANGPTL3, ANO9, AP5S1, ARG1, ARHGEF7, ARHGEF9, ARMCX4, ARR3, ASB17, ASCL3, ASF1B, ASH1L, ATAD3A, ATAD5, ATF7IP, ATP11A, ATP1A3, ATP7A, ATP8B1, ATRN, BACH2, BAZ2A, BCL2L14, BDNF, BEND4, BLTP1, BNC1, BNIP5, BOK, BOLL, BRD10, BSX, BTBD9, C12orf71, C16orf54, C16orf90, C18orf63, C19orf47, C19orf67, C1QA, C1QTNF2, C1QTNF6, C1orf116, C1orf141, C8B, CABP1, CABS1, CACNA1C, CACNA1E, CACNA2D2, CAD, CALML4, CAMK2D, CAPSL, CCDC122, CCDC170, CCDC179, CCDC191, CCDC198, CCDC33, CCDC57, CCDC61, CCDC68, CCDC7, CCDC87, CCNE1, CCR2, CCRL2, CDC25B, CDCP2, CDH26, CDK5RAP2, CDYL2, CEACAM16, CEACAM21, CELF5, CENPB, CENPH, CEP162, CEP192, CEP250, CEP57L1, CEP89, CER1, CETP, CFAP184, CFAP221, CFAP43, CFAP77, CGB2, CHAT, CHD5, CHMP4B, CHRNA2, CHRNA3, CIBAR1, CIDEA, CIMIP2A, CLDN16, CLEC10A, CLEC3A, CLEC4E, CLIC1, CLRN2, CMTM3, CMTM4, CNGA3, CNMD, CNOT6L, CNOT7, COL20A1, COL6A5, COLQ, COMMD9, COP1, CPAMD8, CR2, CRACD, CRB3, CRHBP, CRIPTO3, CRLF2, CRYAA, CTAGE15, CTBP2, CTSE, CTU2, CXCL17, CYP11A1, CYP2F1, CYRIA, DCHS2, DCK, DDRGK1, DDX19B, DDX31, DEFB112, DGCR8, DHRS4L2, DHRS7B, DHRS7C, DIS3L2, DLX4, DNAH10, DNAH14, DNAH6, DNAH8, DNAJB12, DNAJC17, DNAJC28, DNM2, DNPEP, DPF1, DPP8, DPY30, DROSHA, DSC1, DSE, DSP, DUX1, DYDC2, DYNC2LI1, DYNLT1, DYNLT4, DYRK1A, E2F7, EBF2, EBP, EDN2, EFCAB5, EFCAB6, EGR3, ELN, ELOVL3, ENAM, EPPK1, ERVV-2, ESR2, ESYT3, EVPL, EXOC6, FAM110A, FAM149B1, FAM177B, FAM186A, FAM193B, FAM90A10, FAM90A14, FBF1, FBN3, FBXO31, FBXO32, FBXO48, FBXW10B, FBXW12, FBXW7, FCRL2, FCRL5, FCRL6, FER1L5, FEZF1, FGF9, FNDC10, FOXE1, FOXK1, FOXL2, FOXP2, FOXP4, FOXR1, FRA10AC1, GABRB2, GALNT16, GART, GCC2, GDPD4, GET4, GGT1, GJB3, GJB6, GNAL, GNAO1, GNAT1, GNB5, GNG13, GNGT2, GOLGA6A, GPA33, GPHB5, GPIHBP1, GPR174, GPRASP1, GPRC6A, GPRIN2, GRB10, GRHL1, GRHL3, GRIN1, GRIN3A, GSG1, GSTA2, GTF2IRD1, H1-5, H1-8, H2AC13, H2AC17, H2AC8, H2BC14, H2BC9, HAUS1, HAUS8, HBA2, HCK, HCRTR1, HDAC7, HEPH, HERC2, HHIPL1, HMCES, HMGCLL1, HMGN2, HNRNPAB, HOXC4, HROB, HSD17B10, HSD17B13, HTR3C, HTR3D, HTRA2, HTRA4, HYDIN, IAPP, ICA1L, ICOS, IDH3G, IDI2, IFNA21, IFT122, IKZF1, IL17RB, IL17RC, IL17RD, IL18BP, IL25, IL2RG, IL36B, IL37, IL4, INAFM1, INS, INSL6, IP6K1, IQSEC3, IRF5, ISLR2, ITPA, JAKMIP3, JCAD, KASH5, KAZN, KCNA10, KCNA5, KCNAB2, KCNC2, KCNE3, KCNH3, KCNK12, KCNQ4, KCNV1, KDF1, KDM8, KHK, KIAA0825, KIF27, KISS1, KLB, KLHL1, KLHL29, KNCN, KPTN, KRT33A, KRT40, KRT73, KRT76, KRT78, KRTAP1-1, KRTAP1-3, KRTAP1-5, KRTAP10-3, KRTAP13-3, KRTAP13-4, KRTAP4-7, KRTAP9-4, LAIR1, LAMA3, LCE1B, LCN12, LCOR, LCORL, LDHAL6A, LDLRAD2, LENG1, LEP, LFNG, LGALS14, LHFPL1, LHFPL5, LHPP, LIG1, LILRB1, LILRB2, LILRB5, LIMD2, LIPJ, LIX1, LNPEP, LRG1, LRR1, LRRC10B, LRRC26, LRRC3, LRRC37B, LRRC52, LTA, LVRN, LY86, LYZL6, MAB21L3, MAD2L2, MAGEB18, MAK, MAP3K19, MAPK11, MAPT, MB, MBNL3, MCF2L2, MCIDAS, MCM5, MCM8, MCMDC2, MED13, MED25, MED26, MFAP4, MIA2, MICOS10, MIS12, MMP13, MMP25, MN1, MROH2A, MRPL37, MRPS12, MS4A1, MS4A3, MS4A6E, MS4A7, MSH4, MTFR2, MTMR3, MTRR, MUC12, MUC20, MUC22, MUC5AC, MYADML2, MYBPC3, MYH6, MYL1, MYL4, MYLK, MYMK, NAPA, NAV2, NBAS, NBPF15, NCDN, NDUFB11, NDUFS7, NEB, NECAB3, NECTIN1, NEK11, NETO1, NEUROD1, NFKBIB, NFKBID, NHS, NKAIN3, NLRP12, NLRP8, NOL10, NOX1, NOX3, NOXO1, NPPA, NPR3, NPVF, NR4A3, NRARP, NSFL1C, NSL1, NTRK1, NUDT2, NUTM2A, NXNL2, NXPH2, NYAP2, OPA3, OR10A7, OR10G9, OR10H4, OR10J1, OR10X1, OR13C4, OR13C9, OR1D5, OR1J2, OR2A14, OR2A5, OR2T6, OR3A3, OR4C3, OR4D10, OR4K14, OR51F2, OR52M1, OR5D14, OR5M8, OR7A10, ORC1, OSBPL9, OTUD7A, OVGP1, P2RY6, PABPC1, PABPN1L, PAGR1, PAIP2, PAK2, PALB2, PALM2AKAP2, PANK4, PATJ, PAX7, PC, PCDH15, PCGF3, PCNA, PCNT, PDE4D, PDK2, PDLIM2, PDZRN4, PEG3, PEMT, PEX5L, PHF12, PHF14, PHF20, PHOX2B, PHRF1, PITX2, PKD2L1, PKMYT1, PLA2G12B, PLEC, PLEKHM3, PLIN4, PLVAP, PMF1, POLE, POU2F3, PPIL3, PPIP5K1, PPP1R8, PPP2R1B, PPP4R4, PPP6R1, PQBP1, PRDM13, PRDM2, PRDM6, PRDX2, PRKD2, PRKX, PRM3, PRR27, PRSS21, PSG2, PSG4, PSG5, PSMA1, PSMC1, PSMF1, PTGER3, PTPRA, PURG, PYHIN1, RAB37, RABL6, RAD18, RAD51AP1, RAI1, RALGAPA2, RARA, RASGRP4, RASSF9, RBFA, RBFOX1, RBM46, RBMXL2, RCHY1, RFX7, RGPD4, RGS8, RGSL1, RHEX, RIGI, RNASE2, RNASE9, RNF148, RNF25, RNF7, ROBO1, RPA2, RRAGB, RSAD2, RSPH14, RSPH6A, RTKN2, RWDD1, S100A8, SAE1, SAMD10, SAMD12, SAP18, SC5D, SCAF4, SCAMP2, SCAND1, SEBOX, SEL1L2, SELPLG, SEMA6D, SERAC1, SERPINB11, SETMAR, SF3B5, SGF29, SGMS2, SGPP2, SHISA3, SHISAL2B, SIAH2, SIGLEC12, SIRT3, SLA, SLC10A1, SLC13A1, SLC17A2, SLC22A25, SLC25A5, SLC28A1, SLC29A1, SLC2A5, SLC38A4, SLC40A1, SLC44A4, SLC5A9, SLC60A1, SLC6A20, SLC6A9, SLC7A2, SLC9A3, SLC9C2, SLITRK3, SLX4, SMAD2, SMAD5, SMARCB1, SMG6, SMIM45, SMR3B, SNX31, SNX8, SOCS7, SOST, SOX6, SOX7, SP140, SP3, SPATA31E1, SPDYA, SPDYE8, SPEG, SPICE1, SPNS3, SPOPL, SPPL2B, SPRY1, SPTBN4, SRRM1, SRXN1, ST3GAL3, ST8SIA3, STEAP3, STPG2, STRC, STRN4, SVIL, SYCE1, SYT15, TAFA4, TAMM41, TANGO6, TAS1R2, TAS2R9, TBC1D20, TBC1D25, TBCB, TBL3, TBX20, TBX22, TBX5, TCEAL2, TCF21, TCF7, TDRD10, TEKT2, TET1, TEX55, TGM5, THRSP, TLL1, TMEM150B, TMEM150C, TMEM202, TMEM213, TMEM232, TMEM234, TMEM35A, TMEM38A, TMEM65, TMEM72, TMEM74, TMPPE, TMPRSS11E, TPBGL, TRAPPC2L, TREM2, TRIM21, TRIM3, TRIM54, TRIM60, TRIO, TRMT5, TSSK6, TTLL11, TTLL12, TXNDC11, TXNDC2, TXNDC8, TYMP, UBE2V2, UBOX5, UBXN11, UGT1A9, UGT2A3, UGT2B17, UNC45B, UNC93B1, UPK3B, USP27X, USP44, UXT, VCAM1, VCP, VGLL1, VGLL2, VIPR2, VN1R2, VPS13D, VPS16, VRK3, WASHC1, WDR13, WDR33, WDR45, WDR49, WDR87, WFDC12, WNK1, WNT7B, WTAP, WWOX, XAGE2, XRCC1, YJU2, ZAP70, ZBTB16, ZC3H15, ZEB2, ZFP64, ZFYVE9, ZMAT1, ZMAT5, ZNF146, ZNF225, ZNF251, ZNF460, ZNF469, ZNF519, ZNF57, ZNF584, ZNF619, ZNF625, ZNF628, ZNF678, ZNF703, ZNF706, ZNF729, ZNF740, ZNF747, ZNF784, ZNF80, ZNF862
Column: pone.0138210.s012.xlsx-Table_S3-Unnamed_1
Caption: explore this possibility, we correlated each gene expression profile across cell lines with PC2 (**S3 Table**)  Second principal component correlation probe list.List of probes from gene expression microarray that demonstrated a correlation coefficient greater than 0.8 or less than -0.8 with the loadings of the second principal component.(XLSX)  Click here for additional data file

Genes (1927): AASDH, ABCA12, ABCA2, ABCC5, ABCC6, ABCC8, ABHD12B, ABHD17A, ABHD18, ABHD2, ABI3, ABLIM2, ABRA, ABRAXAS1, ABTB3, ACACA, ACAN, ACAP1, ACAP3, ACBD3, ACE, ACKR3, ACOX1, ACRV1, ACSL4, ACSL5, ACSL6, ACSM1, ACSM3, ACTBL2, ACTL7A, ADA2, ADAM20, ADAM21, ADAM22, ADAM28, ADAM32, ADAM7, ADAMTS10, ADAMTS12, ADAMTS14, ADAMTS20, ADAMTSL1, ADAMTSL4, ADAP2, ADAT2, ADCY4, ADCY7, ADCYAP1, ADD2, ADD3, ADGRD1, ADGRF5, ADGRG1, ADGRL1, ADGRL3, ADGRV1, ADH6, ADIPOR1, ADORA1, ADPRHL1, ADRA1A, ADTRP, AFAP1, AFM, AFTPH, AGAP1, AGBL1, AGL, AGPAT1, AGPAT3, AHRR, AJUBA, AKAP1, AKAP7, AKAP9, AKR1B15, AKR1C1, AKR1C4, AKT2, ALAD, ALDH6A1, ALKAL2, ALOX15B, ALX3, AMBP, AMPD2, AMPD3, AMZ1, AMZ2, ANGPT4, ANK1, ANKAR, ANKMY1, ANKRD17, ANKRD24, ANKRD30A, ANKRD55, ANO9, ANXA13, ANXA7, ANXA9, AOAH, AP5B1, APC2, APOBEC2, APOBR, APOH, APOL3, AQP3, AQP4, AQP5, AQP7, AR, ARC, AREG, ARFIP1, ARHGAP35, ARHGDIG, ARHGEF28, ARHGEF4, ARID4A, ARK2N, ARL10, ARL6, ARL8A, ARMC10, ARPC2, ARPP21, ARSF, ART5, ARTN, ASB11, ASB14, ASB6, ASGR2, ASIC2, ASIC4, ASPN, ATAT1, ATG4C, ATG9A, ATG9B, ATM, ATOSA, ATP10D, ATP2A1, ATP4B, ATP9A, ATRX, ATXN7L1, AVP, AZGP1, B3GALT5, B3GAT2, B4GALNT2, BACH1, BAG1, BAG5, BARHL2, BARX2, BBOF1, BBOX1, BCL11A, BCL2L15, BCO2, BDKRB1, BDNF, BEND7, BIN2, BLK, BLOC1S3, BMF, BMP3, BMPR1A, BNIPL, BOLL, BORCS5, BPIFC, BPNT1, BRAF, BRAP, BRD8, BRD9, BRDT, BROX, BRS3, BSG, BSND, BTNL3, BTNL9, C10orf53, C10orf71, C10orf95, C11orf16, C11orf87, C14orf119, C14orf39, C16orf82, C16orf89, C19orf18, C1QTNF3, C1QTNF4, C1QTNF9B, C22orf31, C2CD3, C2CD4B, C3, C4BPA, C4BPB, C8orf74, C9, C9orf152, CA2, CA7, CABCOCO1, CABP1, CACNA1G, CACNB1, CACNG7, CACYBP, CALB1, CAMK2B, CAMK2D, CAMKK1, CAMKV, CAMP, CAMSAP3, CAND2, CAPN13, CARTPT, CASKIN2, CASP1, CASP10, CASP2, CASP8, CASR, CASZ1, CATSPER3, CAV3, CBFA2T2, CBLL1, CBX2, CBY2, CCDC102B, CCDC158, CCDC191, CCDC197, CCDC198, CCDC25, CCDC63, CCDC8, CCDC80, CCDC82, CCDC83, CCL21, CCL25, CCNB1IP1, CCNDBP1, CCNE2, CCNG2, CCNP, CCR2, CCR3, CCR7, CCRL2, CD101, CD14, CD200, CD226, CD300LB, CD3D, CD46, CD48, CD5, CD53, CD72, CD79A, CD86, CD8A, CDC14A, CDC27, CDC37L1, CDC42, CDH11, CDH24, CDH26, CDHR1, CDHR3, CDHR5, CDK18, CDKL4, CDX2, CDYL, CEACAM19, CEACAM7, CELA2B, CENPC, CEP63, CEP83, CFAP206, CFAP46, CFAP52, CFAP65, CFH, CFHR1, CGREF1, CHAD, CHD2, CHEK2, CHI3L2, CHIA, CHRDL1, CHRM1, CHRM5, CHRNA4, CHRNA6, CHRNG, CILK1, CIMAP1C, CIT, CKM, CLCA2, CLCC1, CLDN10, CLDN17, CLDN18, CLDN23, CLDN3, CLDN8, CLDN9, CLEC12B, CLEC14A, CLEC18C, CLEC1A, CLEC1B, CLEC3A, CLEC5A, CLEC7A, CLIC2, CLIC3, CLIC5, CLK4, CMIP, CNEP1R1, CNGB3, CNIH2, CNKSR1, CNN1, CNNM2, CNNM4, CNOT1, CNOT6L, CNST, CNTFR, CNTNAP2, COL10A1, COL11A1, COL18A1, COL27A1, COL4A4, COL9A1, COL9A2, COPS9, COX18, COX4I2, CP, CPB2, CPNE7, CPNE9, CR1, CRCP, CREB5, CRELD1, CRHR1, CRISP3, CRMP1, CRX, CRYBA2, CRYBB1, CRYBG2, CRYGA, CSF1, CSF3, CSF3R, CSGALNACT1, CSN3, CSPP1, CSRNP3, CSRP3, CST11, CST6, CTF1, CTPS2, CTRB2, CUX1, CWH43, CXCR3, CYFIP2, CYP11B2, CYP1A1, CYP1A2, CYP20A1, CYP24A1, CYP26A1, CYP2A6, CYP2C9, CYP2D6, CYP2F1, CYP2S1, CYP2W1, CYP3A4, CYP4F11, CYP4Z1, CYP7A1, CYS1, DACT2, DAND5, DBF4B, DCAF12L2, DCAF4L1, DCHS2, DCTN1, DCTN6, DDB1, DDX59, DEDD, DEFA4, DEFB103B, DEFB108B, DEFB110, DEFB118, DEFB132, DENND3, DEPDC1, DEUP1, DGAT2, DGKA, DGKB, DGKD, DGKK, DHRS9, DICER1, DIP2A, DIXDC1, DKKL1, DLEC1, DLG3, DLG4, DLX6, DMD, DMRT3, DNAAF6, DNAH12, DNAH5, DNAH9, DNAI4, DNAJB14, DNAJB5, DNAJB7, DNAJC2, DNASE1, DNASE1L3, DNHD1, DNMT3B, DNTT, DOK2, DOK7, DOP1A, DPYS, DPYSL5, DRAXIN, DRC3, DRC5, DRD1, DSG1, DST, DUOX1, DUSP6, DYNLT5, DYRK1B, EAPP, EBI3, ECEL1, ECM2, EDA, EEA1, EEIG1, EFCAB12, EFCAB13, EFCAB5, EFCAB6, EFHB, EFNA5, EFS, EGFR, EGR4, EIF1AD, EIF1AX, ELF2, ELMO1, ELMO2, ELSPBP1, EMILIN3, EML5, ENGASE, ENKUR, ENTPD2, ENTPD8, EPC1, EPCIP, EPHA5, EPHA6, EPHA7, EPHX2, EPO, EPX, ERBB3, ERBB4, ERC1, ERCC4, ERGIC1, ERMN, ERN2, ERVW-1, ESAM, ESRRB, ESX1, ETV1, ETV3L, EVI2A, EXOC1, EXOC3L4, EXOC8, EYA3, F10, F13A1, F5, F7, F8, FA2H, FABP9, FAIM, FAM107A, FAM114A1, FAM117B, FAM133B, FAM13C, FAM153A, FAM163B, FAM168A, FAM171B, FAM194C, FAM216B, FAM217A, FAM221B, FAM3B, FAM3D, FAM90A1, FAM9B, FANCD2, FASLG, FAXDC2, FBH1, FBLIM1, FBLN2, FBN1, FBXO3, FBXO32, FBXO36, FBXO38, FBXO40, FBXO44, FBXO9, FCER2, FCGBP, FCHO2, FCRL3, FDXR, FFAR4, FGA, FGF13, FGF14, FGF5, FGF6, FGF8, FGG, FGR, FHL5, FILIP1L, FIP1L1, FKBP7, FLG2, FLT1, FLT3, FMNL3, FN3K, FNDC11, FNDC8, FNDC9, FOLR1, FOXA2, FOXB1, FOXD3, FOXE3, FOXK1, FOXN1, FOXQ1, FOXR1, FOXS1, FPGS, FPR2, FRA10AC1, FRMD1, FRMD8, FRMPD2, FRMPD4, FSHR, FUT1, FUT6, FXYD2, FXYD4, FYRD1, G6PC2, GAB1, GABARAPL2, GABBR1, GABPA, GABRG1, GABRR2, GADD45G, GAL3ST1, GALNT1, GALNT7, GALNT8, GALR3, GAMT, GAPT, GARIN1A, GAS7, GBA3, GBP5, GCH1, GCK, GCLC, GCNA, GDF2, GDF5, GDF7, GDPD1, GDPD3, GEMIN8, GFRA1, GGN, GGPS1, GGT5, GGTLC2, GH1, GHSR, GIMAP6, GIPC2, GJD2, GJD3, GLDN, GLIS3, GLOD5, GLP1R, GLT8D1, GLYAT, GLYR1, GMCL1, GMCL2, GNA15, GNAS, GNAT1, GNB3, GNGT1, GNRH2, GOLM2, GPALPP1, GPATCH2L, GPBAR1, GPHA2, GPR101, GPR119, GPR12, GPR148, GPR162, GPR173, GPR26, GPR4, GPR50, GPR62, GPR78, GPR85, GPRC5C, GPRIN3, GPT, GRB7, GRHL1, GRIA1, GRIA4, GRID1, GRIP1, GRIP2, GRP, GTF2A1L, GTF2H2, GTF2H2C_2, GTF3C6, GYPB, GZMA, GZMB, H1-6, H2AB1, H2AC12, H3C11, HAPLN4, HAS1, HAS3, HBM, HCAR1, HDAC10, HDAC5, HDAC9, HECTD2, HELB, HEPACAM2, HGF, HHIP, HIPK3, HK1, HMCN1, HMGB4, HMGCLL1, HNF1B, HNF4A, HNF4G, HNMT, HOXA9, HOXB9, HOXC5, HPN, HRCT1, HRH2, HRNR, HS6ST3, HSD11B1, HSD11B2, HSH2D, HSPB6, HSPB7, HTR3D, HTR4, HTR6, HTR7, HYDIN, ICAM4, IFIT1B, IFNA7, IFNL1, IFNL2, IFT140, IFT88, IGFBP1, IGSF1, IGSF21, IGSF22, IGSF6, IKZF3, IL10RA, IL13, IL15RA, IL17F, IL17RE, IL1R1, IL1R2, IL1RN, IL21R, IL22, IL22RA2, IL25, IL33R, IL4R, IL5, IL5RA, IL6ST, IL7, ING1, INO80, INPP5D, INPP5F, INSL3, INSL5, INSL6, INSM2, INSYN2A, INTS2, IQCH, IQSEC3, ISCA1, ISLR, ITFG1, ITGAX, ITGB1, ITGBL1, ITPRID1, IZUMO4, JCHAIN, JPH3, JRKL, JSRP1, KALRN, KBTBD3, KCNA1, KCNC1, KCNC2, KCNC3, KCNC4, KCND2, KCNG4, KCNH7, KCNIP1, KCNJ11, KCNJ14, KCNJ15, KCNJ16, KCNK10, KCNK15, KCNK17, KCNK2, KCNMA1, KCNMB1, KCNMB2, KCNQ1, KCNQ2, KCNS2, KDM5C, KIF12, KIF18B, KIF21B, KIF5B, KIR2DL4, KIR2DL5A, KIR2DL5B, KIR3DL3, KITLG, KL, KLC4, KLF17, KLHL10, KLHL20, KLHL31, KLK2, KLK8, KLRC2, KLRC3, KLRG1, KMT5C, KNG1, KPRP, KRIT1, KRT13, KRT33A, KRT36, KRT37, KRT5, KRT71, KRT82, KRTAP1-1, KRTAP10-4, KRTAP10-8, KRTAP12-4, KRTAP13-1, KRTAP19-7, KRTAP23-1, KRTAP26-1, KRTAP5-1, KRTAP5-4, KRTCAP3, LACRT, LAMA2, LAMB3, LARP1, LARP1B, LAT2, LCAT, LCE1E, LCK, LCN6, LCN9, LCORL, LDB3, LDHAL6B, LDLRAD4, LEPR, LGI2, LGR4, LGR6, LHCGR, LHFPL7, LHX3, LHX6, LHX9, LILRA1, LILRA2, LILRA3, LIM2, LIN28A, LINGO4, LIPK, LMF1, LMLN, LMO2, LMOD1, LMX1A, LOXHD1, LOXL1, LPA, LRP5, LRRC14B, LRRC17, LRRC19, LRRC25, LRRC27, LRRC4, LRRC55, LRRCC1, LRRFIP2, LRRIQ1, LRTOMT, LSM12, LTB, LTBP3, LTC4S, LTK, LUC7L, LUC7L3, LY6G5B, LYPD5, LYPLA1, LYPLA2, LYSMD3, LYVE1, MADD, MAEL, MAGEA2B, MAGEB10, MAGEB4, MAGEC3, MAK16, MANEA, MANSC1, MAP2K6, MAP3K3, MAPK10, MAPK8IP3, MAPT, MARK2, MARVELD3, MAS1, MAT1A, MBD2, MBD3L1, MBD5, MBNL3, MCF2, MCF2L2, MCHR2, MCM9, MDFI, ME3, MED1, MED13, MED13L, MED7, MEN1, MEOX1, MEP1A, MEP1B, METTL21C, METTL2A, METTL2B, MFAP3L, MFN1, MFSD6L, MGARP, MGAT3, MGAT4B, MIA2, MID2, MIOX, MIPOL1, MLN, MLNR, MMD2, MMEL1, MMP27, MMP28, MMP7, MOBP, MOCS2, MOGAT1, MORN4, MPIG6B, MRAP, MRI1, MROH2B, MROH9, MRPL39, MS4A14, MS4A4A, MS4A5, MSANTD1, MSANTD2, MSH5, MSL3, MSMB, MTHFD2, MTMR7, MTMR8, MTNR1B, MTUS1, MTUS2, MUC4, MYBPC1, MYBPC2, MYBPH, MYBPHL, MYH1, MYH11, MYL11, MYMK, MYO18A, MYO19, MYOM3, NAA25, NAA40, NACC1, NALF1, NALF2, NANOS2, NAP1L2, NBEAL1, NBR1, NCAM1, NCKAP1L, NCR1, NCR3, NDNF, NDRG4, NDUFAF3, NECAB1, NECTIN1, NECTIN4, NEGR1, NEK7, NEK9, NEU3, NF2, NFATC2, NFATC3, NFIC, NFX1, NHERF2, NIBAN2, NKAIN1, NKAIN4, NKD1, NKX2-1, NKX2-8, NKX6-1, NKX6-2, NLGN3, NLRP1, NMNAT2, NOD2, NODAL, NOM1, NOVA2, NOXO1, NPBWR1, NPHS2, NPRL3, NR1I3, NR3C1, NR3C2, NR4A3, NR5A2, NRF1, NRL, NRN1L, NRXN3, NSF, NSL1, NSRP1, NTF4, NTN1, NTNG1, NTRK1, NTRK3, NUDT17, NUDT4, NUP155, NUTM1, NUTM2G, NXPH3, NYX, OBP2A, OCLN, ODAD1, ODF4, OGFOD2, OGN, OLFM3, OMA1, OMP, OPCML, OPN1SW, OPRD1, OPRM1, OR10G4, OR10H5, OR10R2, OR10S1, OR13C9, OR14A16, OR1L1, OR1L6, OR1S2, OR2AE1, OR2F1, OR2F2, OR2T11, OR2T12, OR2T27, OR2T8, OR2V2, OR4A15, OR4B1, OR4C11, OR4C16, OR4C46, OR4D10, OR4D11, OR4D6, OR4K1, OR4K15, OR4K2, OR4S1, OR4X2, OR51A7, OR51B2, OR51B6, OR51D1, OR51F2, OR52A1, OR52B2, OR52B4, OR52I2, OR52N4, OR56A4, OR56B4, OR5AR1, OR5AU1, OR5B17, OR5B2, OR5B21, OR5H1, OR5H15, OR5H2, OR5K2, OR5L2, OR5M3, OR5P3, OR5T3, OR5V1, OR5W2, OR6B2, OR6B3, OR6C1, OR6C3, OR6C4, OR6C76, OR6K3, OR6Q1, OR6T1, OR6V1, OR7C1, OR7G2, OR8B3, OR8B4, OR8D4, OR8G5, OR8H3, OR8U3, OR8U8, OR9Q1, OSBPL7, OSR2, OSTN, OTOA, OTOL1, OTOP1, OTOS, OTUB1, OTUD4, OXGR1, P2RX3, P2RY1, P2RY10, P2RY2, PABIR1, PABPC1L2B, PABPC5, PACRG, PADI6, PALM2AKAP2, PAPOLB, PAPPA2, PAQR9, PARVG, PATZ1, PAX2, PBLD, PBXIP1, PCDH1, PCDH11Y, PCDH12, PCDHA1, PCDHA13, PCDHA2, PCDHA6, PCDHA9, PCDHB11, PCDHB13, PCDHB3, PCDHB8, PCDHGA1, PCDHGA10, PCDHGA2, PCDHGA3, PCDHGB2, PCDHGC5, PCNX2, PCSK6, PDAP1, PDCD1LG2, PDE1A, PDE2A, PDE4B, PDE4DIP, PDE7B, PDGFRA, PDIA2, PDP2, PDPK1, PDZD2, PDZD7, PEBP4, PELI1, PER2, PEX2, PEX26, PFN3, PGA3, PGR, PHACTR4, PHAF1, PHC2, PHF20L1, PHKB, PHKG1, PHYHIP, PHYKPL, PI4K2B, PIK3CA, PIK3R1, PIWIL1, PIWIL3, PKD1, PKD1L2, PKIB, PKLR, PKN1, PKP4, PLA2G6, PLAA, PLAG1, PLD3, PLEK, PLEKHM3, PLGLB1, PLPP1, PLPPR3, PLPPR5, PML, PMS1, PMS2, PNLDC1, PNLIPRP2, PNMT, PNPLA1, PNRC1, PODXL, POGZ, POLR2M, POLR3D, POM121, POM121L12, POPDC1, POT1, POTEH, POU1F1, POU2AF1, POU2F2, POU3F3, POU3F4, POU4F3, POU5F2, PPA2, PPCDC, PPIP5K2, PPM1B, PPM1D, PPP1R17, PPP1R1B, PPP1R1C, PPP1R36, PPP1R42, PPP1R9A, PPP2CB, PPP2R2B, PPP2R2C, PPP2R3A, PRAC1, PRAM1, PRAMEF10, PRAMEF6, PRDM12, PRDM16, PRELID3A, PREX2, PRH1, PRKAG2, PRKAG3, PRKN, PRLHR, PRLR, PRM3, PRPS1L1, PRR15L, PRR18, PRR27, PRSS21, PRSS22, PRSS27, PRSS37, PRX, PSG11, PSG7, PSME3IP1, PSPN, PTCH2, PTCHD1, PTER, PTGER1, PTGER3, PTH1R, PTPRC, PTPRE, PTX3, PUS10, PWP2, PYHIN1, QRICH2, RAB39B, RAB40AL, RAB6D, RAB7B, RABGGTA, RAD18, RAD51C, RALGAPA2, RALGDS, RALGPS2, RAPSN, RARA, RASA1, RASAL1, RASGEF1C, RASGRP2, RASSF5, RASSF6, RBFOX1, RBM33, RCAN1, RCN1, RCN2, REDIC1, RELT, REPIN1, RETREG1, RFFL, RFX2, RFX8, RGPD1, RGS3, RGS6, RGS7BP, RGS9, RHAG, RHCE, RHOV, RIBC1, RINT1, RIPK3, RNASE12, RNASEH2C, RNF128, RNF139, RNF17, RNF183, RNF19A, RNF214, RNF34, RNF39, RNF6, RNF7, RNF8, RNLS, ROGDI, ROS1, RP1L1, RPAP3, RPE, RPGRIP1, RPGRIP1L, RPL23A, RPP30, RPS6KA3, RREB1, RSPO4, RTL4, RTL5, RTN3, RUFY1, RUFY2, RUFY4, RUNX2, RXFP2, RXRG, S100A12, S100A13, S1PR5, SAA1, SAA2, SAMD14, SAMD3, SART1, SASH3, SBNO1, SCARF1, SCEL, SCGB2B2, SCMH1, SCML1, SCN10A, SCN2A, SCN3A, SCN3B, SCN4A, SCN5A, SCN8A, SCNN1B, SCP2D1, SCRT2, SCTR, SCYL3, SDC1, SDR16C5, SEL1L3, SELENOH, SELP, SEMA3G, SEMA4D, SEMA6C, SEMG1, SERAC1, SERHL2, SERINC3, SERP2, SERPINA1, SERPINA6, SERPINA7, SERPINB10, SERPINB5, SERPING1, SERPINI2, SEZ6L, SFRP5, SGCA, SGK3, SH2D3A, SH2D3C, SH2D4A, SH3KBP1, SH3TC2, SHANK1, SHANK2, SHC1, SHD, SHH, SHOX, SHOX2, SHROOM1, SI, SIGIRR, SIGLEC1, SIGLEC5, SIGLEC7, SIGLECL1, SIRPG, SIRT3, SLC10A5, SLC10A7, SLC11A1, SLC12A6, SLC16A14, SLC17A3, SLC1A6, SLC22A10, SLC22A16, SLC22A3, SLC22A8, SLC23A1, SLC24A4, SLC25A2, SLC26A8, SLC26A9, SLC28A1, SLC2A2, SLC2A9, SLC30A2, SLC30A5, SLC34A3, SLC37A2, SLC39A4, SLC3A1, SLC41A3, SLC4A10, SLC4A8, SLC5A12, SLC5A5, SLC5A7, SLC60A1, SLC6A3, SLC7A10, SLC7A14, SLC7A2, SLC8A3, SLC9A9, SLC9B2, SLCO1A2, SLCO1C1, SLFN13, SLIT1, SLURP1, SMARCC2, SMARCD1, SMIM15, SMIM5, SMOC1, SMURF2, SNAP23, SNCG, SNRPD2, SNRPE, SNTN, SNX21, SORBS1, SORBS2, SORBS3, SOX1, SPACA4, SPAG11B, SPAM1, SPANXN4, SPATA1, SPATA17, SPATA31G1, SPATA32, SPATC1, SPCS2, SPDYE3, SPEF2, SPHKAP, SPINK14, SPINK6, SPINT1, SPINT2, SPMIP10, SPN, SPOP, SPRR2B, SPRTN, SPTB, SPX, SRCIN1, SRPK3, SRRM4, SRY, SSTR4, SSTR5, SSX4, SSX7, STAC2, STAG2, STAP2, STEAP2, STEAP3, STK31, STMN1, STRA8, STYK1, SULT1A1, SUOX, SUPT6H, SUSD3, SUSD4, SVEP1, SWSAP1, SYCP1, SYN1, SYN3, SYNE3, SYNGAP1, SYNGR2, SYNJ1, SYNPO, SYNRG, SYT12, SYVN1, TAC3, TACR1, TACSTD2, TADA2A, TAF15, TAF1A, TAF5L, TAFA1, TAFA3, TAL1, TANK, TAS1R1, TAS2R1, TAS2R10, TAS2R19, TAS2R31, TAS2R38, TAS2R39, TAS2R5, TAS2R7, TAT, TBATA, TBC1D24, TBC1D25, TBPL2, TBX10, TBX20, TBX6, TCAP, TCEAL5, TCF7, TCHHL1, TCIM, TCOF1, TEAD1, TECPR2, TECTB, TENM2, TERB1, TET2, TEX13A, TEX14, TFDP3, TFF1, TG, TGFB3, TGIF1, TH, THAP5, THAP9, THEMIS, THRA, THRB, THSD7B, THTPA, TIE1, TIGD4, TIGIT, TIMD4, TIMM50, TIRAP, TKTL2, TLR1, TLR6, TLR9, TLX1, TM4SF5, TM6SF1, TM6SF2, TM9SF1, TMC2, TMC7, TMCC1, TMED7, TMEM121, TMEM130, TMEM132E, TMEM151A, TMEM168, TMEM178A, TMEM184A, TMEM196, TMEM225, TMEM31, TMEM45B, TMEM63C, TMPRSS4, TMUB2, TNFRSF10C, TNFRSF17, TNFRSF18, TNFRSF19, TNFSF13, TNFSF14, TNFSF18, TNNC2, TNNT2, TNPO1, TNRC6A, TNS2, TOPORS, TOR1AIP2, TPD52, TPH1, TPO, TPRG1, TRAF5, TRAF7, TREM1, TREML4, TRERF1, TRH, TRIM14, TRIM15, TRIM24, TRIM31, TRIM36, TRIM39, TRIM42, TRIM55, TRMT10A, TRMT11, TRPC5, TRPC7, TRPM3, TRPV1, TSC22D3, TSGA13, TSLP, TSNAX, TSNAXIP1, TSPAN11, TSPAN32, TSPAN4, TSPOAP1, TSPYL6, TTC13, TTLL1, TTPA, TTYH2, TUBA4B, TUBD1, TUBE1, TUBGCP3, TULP2, TUSC3, TUT7, TVP23C, TXNDC5, TYSND1, UACA, UBASH3A, UBE2H, UBE2U, UBE2Z, UBE3B, UBR7, UCN3, UGT2B17, UNC45A, UPF2, UPK2, UPK3A, USF1, USH1C, USH2A, USP1, USP20, USP42, USP50, USP6NL, UTS2B, UTY, VAMP1, VAMP4, VASP, VCPKMT, VIL1, VIP, VPS13B, VSX1, VSX2, WASF1, WASHC4, WBP1L, WDR17, WDR31, WDR38, WDR47, WDR5B, WFIKKN2, WNT10A, WNT11, WNT8B, WTAP, WWP2, XAGE2, XAGE5, XCR1, XG, XIRP1, XKR7, XPNPEP2, XRCC4, XRN1, XYLT1, YAP1, YIF1B, YIPF4, YJEFN3, YOD1, YPEL4, YTHDC1, YY2, ZBTB18, ZC3H14, ZC3H6, ZCCHC12, ZDHHC15, ZDHHC16, ZFHX2, ZFP2, ZFYVE28, ZFYVE9, ZKSCAN5, ZKSCAN8, ZNF117, ZNF182, ZNF189, ZNF197, ZNF200, ZNF202, ZNF208, ZNF214, ZNF217, ZNF221, ZNF226, ZNF233, ZNF275, ZNF3, ZNF302, ZNF33A, ZNF354A, ZNF366, ZNF37A, ZNF404, ZNF429, ZNF436, ZNF445, ZNF451, ZNF467, ZNF493, ZNF497, ZNF528, ZNF546, ZNF550, ZNF551, ZNF554, ZNF560, ZNF562, ZNF566, ZNF582, ZNF585B, ZNF606, ZNF607, ZNF654, ZNF655, ZNF667, ZNF677, ZNF74, ZNF780A, ZNF793, ZNF805, ZNF829, ZNF92, ZNF93, ZP1, ZP2, ZPBP, ZPBP2, ZSCAN1, ZSCAN31, ZSWIM3, ZXDA
Column: pone.0138210.s012.xlsx-Table_S3-Unnamed_4

Genes (84): ABL1, ACACA, ACLY, ADD1, AKT1S1, ATG5, AURKA, BAD, CASP3, CASP7, CASP9, CCNA1, CCNB1, CCND1, CFL1, CTNNB1, DLX4, EGFR, EIF4G1, ELK1, ERBB2, ERBB3, ERBB4, EZR, FADD, FOXO1, FOXO3, GSK3A, H3-3A, IFI27, IGF1R, KAT5, KDR, KIT, MAP1LC3B, MAP2K1, MAP3K5, MAPK9, MAPKAP1, MET, MST1, MST1R, MTOR, NANOG, NFKBIA, NOS3, NPM1, PAK1, PDGFRB, PDK1, PKN1, PLCG1, PLK1, PRKAA1, PRKAB1, PRKACA, PRKCB, PRKCD, PRKCQ, PRKCZ, PTK2, PTK2B, PTPN11, PXN, RAF1, RDX, RET, RPS6KA2, RPS6KB2, SGK1, SHC1, SMAD1, SMAD2, SPTAN1, SRC, STAT1, STAT2, STAT3, STAT4, STAT5A, STK11, TSC2, TYK2, VIM
Column: pone.0138210.s018.xlsx-TableS9-Protein
Caption: response to PLX4720 treatment is the most anticorrelated epitope with PLX4720 cytotoxicity (Fig 6B; **S9 Table**)  Reverse phase protein microarray PLX4720 response cytotoxicity correlation.Table of correlations between log2 fold changes of cell lines’ protein responses to treatment of PLX4720 with cell lines’ cytotoxic responses to PLX4720.(XLSX)  Click here for additional data file

Paper: PMC4583389
